Paper: PMC13589525
Gene lists read by software from the paper's tables and supplementary files (Rummagene). Names were converted to human gene symbols, whatever the organism studied; row order is not kept.

Column: v1.xml-Table_2-ID
Genes (9): C12orf57, C2, C3, C4A, C5, C6, C7, C9, SUPT20H
